Paper: PMC6980571
Gene lists read by software from the paper's tables and supplementary files (Rummagene). Names were converted to human gene symbols, whatever the organism studied; row order is not kept.

Column: pone.0227986.s009.docx-0-GENE
Caption: full CDS of 22 genes, and exonic hotspots of 26 additional genes (Fig 2) (**S4 Table**)  Pan Myeloid Panel (PMP) target regions per gene.PMP panel design includes a total of 48 genes for SNV and indels.(DOCX)  Click here for additional data file
Genes (46): ANKRD26 ASXL1 ATRX BCOR BCORL1 CALR CBL CEBPA CSF3R CSNK1A1 CUX1 DDX41 DNMT3A ETNK1 ETV6 EZH2 FLT3 GATA1 GATA2 IDH1 IDH2 IKZF1 JAK2 KIT KRAS MPL NF1 NPM1 NRAS PHF6 PPM1D PTPN11 RAD21 RUNX1 SETBP1 SF3B1 SMC1A SMC3 SRP72 SRSF2 STAG2 TET2 TP53 U2AF1 WT1 ZRSR2

Column: pone.0227986.s011.docx-0-Gene
Caption: (n = 3) and MYS panel (n = 2). Sequencing errors are listed in **S6 Table**  Common sequencing errors detected in the NGS gene panels.(DOCX)  Click here for additional data file
Genes (12): ANKRD26 ASXL1 ATRX BCORL1 CBL CEBPA CUX1 IDH2 KMT2A NOTCH1 SF3B1 STAG2

Column: pone.0227986.s007.docx-0-GENE
Caption: full CDS of 10 genes and exonic hotspots of 20 additional genes (Fig 2) (**S2 Table**)  Myeloid Solutions Panel (MYS) target regions per gene.MYS panel design includes a total of 30 genes for SNV and indels.(DOCX)  Click here for additional data file
Genes (28): BRAF CALR CBL CEBPA CSF3R DNMT3A ETV6 EZH2 FLT3 HRAS IDH1 IDH2 JAK2 KIT KRAS MPL NPM1 NRAS PTPN11 RUNX1 SETBP1 SF3B1 SRSF2 TET2 TP53 U2AF1 WT1 ZRSR2
